Paper: PMC11378134
Gene lists read by software from the paper's tables and supplementary files (Rummagene). Names were converted to human gene symbols, whatever the organism studied; row order is not kept.

Column: EC-24-0217.nxml-Table_2-Gene
Genes (13): USP9X, PMM2, GNAO1, TBX3, PTCH1, OTX2, LZTR1, FLNB, EVC, GLI2, POU1F1, PROP1, FBN1
